Paper: PMC10804546
Gene lists read by software from the paper's tables and supplementary files (Rummagene). Names were converted to human gene symbols, whatever the organism studied; row order is not kept.

Column: 12864_2023_Article_9844.nxml-Table_1-Gene
Genes (6): SMG1 RALYL PCLO HSPG2 CENPW KLHL35
